Gene lists read by software from the paper's tables and supplementary files (Rummagene). Names were converted to human gene symbols, whatever the organism studied; row order is not kept.

Genes (9): TNFSF8, BAK1, CD40LG, CIDEA, GADD45A, PYCARD, TP73, HRK, TNF
Column: v1.xml-Table_1-Unnamed_0

Paper: PMC3593272
